Paper: PMC3681799
Source: Rummagene, which extracts columns of genes from supplementary tables. Genes are given as human symbols even where the study used another organism, and not in the table's order.

Column: pone.0063909.s009.docx-0-Symbol
Caption: matching 24 of 38 genes up-regulated and 37 of 43 down-regulated (Table S5 and **S6**)  Comparison of down-regulated genes in leiomyoma compared to myometrium from various studies. (DOCX)  Click here for additional data file
Genes (41): MCL1, ANXA1, MAP3K5, HBB, GBP2, S100A13, APOD, DUSP1, ZFP36, TM4SF1, TIMP3, IGFBP6, S100A4, FOS, GATA2, RNASE4, ABLIM1, CCN2, EFEMP1, TGFBR2, ALDH1A1, TPSB2, JUNB, C7, CCL14, CAV2, CFH, JUN, PTGER3, PTGDS, CPA3, ATF3, ADIRF, ADH1A, EMP1, CITED2, CCN1, KRT19, KCNB1, DPT, CCL21

Column: pone.0063909.s007.docx-0-Gene_Symbol
Caption: of genes increased or decreased in the microarray analysis, indicating our methodology was robust (**Table S4**)  Quantitative gene expression of a priori selected genes in leiomyoma compared to expression from microarray analysis. (DOCX)  Click here for additional data file
Genes (12): COL1A2, COL1A1, PTGS1, COL4A3, PRLR, PTGS2, COL4A6, COL4A1, LEPR, COL2A1, COL4A2, COL4A5

Column: pone.0063909.s008.docx-0-Symbol
Caption: across all studies, matching 24 of 38 genes up-regulated and 37 of 43 down-regulated (**Table S5**)  Comparison of up-regulated genes in leiomyoma compared to myometrium from various studies. (DOCX)  Click here for additional data file
Genes (27): ESR1, IL17A, CD24, CA12, CDKN1A, IGF2, HTR2B, PCP4, MMP11, CRMP1, CRABP2, TYMS, APOE, FZD2, COL4A6, KIF5C, MEST, PAGE4, DCX, SFRP1, HSD17B6, GRIA2, TGFB3, PEG3, ACTC1, VCAN, DLK1

Column: pone.0063909.s010.docx-0-Gene_Symbol
Caption: CA. Samples were done in duplicate, as well as a no amplification control (NAC) (**Table S7**)  Taqman Primer Probe Sets. (DOCX)  Click here for additional data file
Genes (13): COL4A2, COL4A6, REN, COL2A1, COL4A5, PRLR, CCNA2, PTGS1, ACTB, LEPR, COL1A2, COL4A3, PTGS2
